Paper: PMC12157075
Source: Rummagene, which extracts columns of genes from supplementary tables. Genes are given as human symbols even where the study used another organism, and not in the table's order.

Column: plants-14-01725.nxml-Table_4-Common_Name
Genes (10): STAT3, TLR4, MTOR, CXCR4, MAPK1, IL2, STAT1, KDR, HIF1A, EZH2
